Paper: PMC12910610
Source: Rummagene, which extracts columns of genes from supplementary tables. Genes are given as human symbols even where the study used another organism, and not in the table's order.

Column: v1.xml-Table_1-Gene_Symbol
Genes (11): SHTN1, SYT14, HEMGN, ANP32B, PTCH1, NTN1, C17orf67, PIK3R5, GCLM, PAX7, HSPA12A

Column: v1.xml-Table_2-chr1_210261511_T_G
Genes (6): POU2F2, MEF2D, TF, SOX10, MEF2A, MEF2C
